Source: Rummagene, which extracts columns of genes from supplementary tables. Genes are given as human symbols even where the study used another organism, and not in the table's order.

Genes (116): ABHD15, AMD1, ANP32A, ANXA11, APOLD1, ARID1B, ARID2, ATP5F1A, BAHCC1, BAZ2B, BCL11A, BCL2, CARD8, CD70, CDK13, CDK6, CELF2, CHSY1, CNST, CPEB2, CSMD3, DENND1B, DOCK8, DOK2, DRC8, ELF1, EMB, FAM78A, FBXO11, FCHSD2, FLT3, FOXP1, FOXP2, FRY, GFI1, GNAQ, GPR160, HERPUD2, HIPK1, HIPK3, HNRNPF, HPS4, IDI1, IGF2BP2, IKZF1, INPP5A, IRF8, ITGA4, JMJD1C, KCNN2, LAMP5, LPXN, LRRC27, LRRC8C, LRRC8D, LSM1, LYN, LYST, MACROH2A1, MAP3K1, MBNL1, MEF2C, MEIS1, MRPL33, MYB, NDUFC1, NKIRAS2, NRDC, NSMAF, NUDT5, NUMB, NUSAP1, PAN3, PARP8, PBX3, PDE4DIP, PDE7A, PHLPP1, PLAC8, PRC1, PSMA1, PTEN, PTPN6, PTTG1IP, RAB27A, RAB2A, RABGAP1L, RCC1, REEP3, RNASEH2B, RNF170, RPL17-C18orf32, RREB1, RUNX1, RUNX2, SAFB, SATB1, SENP6, SFMBT2, SHOX2, SLC20A2, SLC44A1, SMAP2, SMC4, SMIM3, SNX5, SPEN, STAM2, STK24, TCF4, UBP1, UGCG, ZC3HAV1, ZEB2, ZMYND11, ZNF516
Column: mmc2.xls-MV4_11_-_MLL-AF4-Spreading_targets_gene_names_129_unique
Caption: (Figure 1C), we identified 4,427 peaks and a gene set of 2,597 unique genes (**Table S1**)  Table S1. MLL-FP Gene Target Lists, Related to Figures 1 and 4

Genes (1805): AAK1, AAMDC, ABCB10, ABCD2, ABCD3, ABCE1, ABHD12, ABHD13, ABHD17B, ABHD18, ABITRAM, ABL1, ABR, ACACA, ACAD10, ACAD11, ACADSB, ACAT2, ACBD3, ACBD5, ACBD6, ACOT13, ACSL3, ACTL10, ACTMAP, ACTR3, ACTRT3, ACY1, ADAM10, ADAT2, ADGRA2, ADGRF3, ADH5, ADIPOR2, ADK, ADNP, ADPRM, AEBP2, AFF1, AFF3, AFG2A, AFG2B, AGL, AGMAT, AGO3, AGPAT5, AHCTF1, AIMP1, AIRIM, AKAP1, AKAP10, AKAP9, ALDH9A1, ALG5, ALKBH1, AMBRA1, ANAPC1, ANAPC10, ANKHD1, ANKIB1, ANKMY2, ANKRA2, ANKRD12, ANKRD13A, ANKRD16, ANKRD17, ANKRD18B, ANKRD42, ANKRD46, ANKRD49, ANO6, ANP32B, ANP32E, ANXA2R, ANXA4, AOAH, AP1S3, AP4B1, AP4E1, AP4S1, AP5M1, APAF1, APBB1IP, APH1B, APIP, APLP2, APMAP, APOM, APPBP2, ARF4, ARF6, ARFGEF1, ARFIP1, ARHGAP10, ARHGAP11A, ARHGAP11B, ARHGAP15, ARHGAP25, ARHGAP26, ARHGDIA, ARHGEF7, ARID1A, ARID4A, ARID4B, ARIH2, ARK2N, ARL6IP1, ARL6IP5, ARL6IP6, ARPC2, ARPC5, ARPC5L, ARRB1, ARSG, ARSK, ASB3, ASCC3, ASH1L, ASPH, ATAD1, ATAD2, ATAD2B, ATAD5, ATE1, ATF1, ATG10, ATG13, ATG16L1, ATG3, ATG4B, ATM, ATOSA, ATP10A, ATP10D, ATP11B, ATP2A2, ATP5F1A, ATP5F1E, ATP5PF, ATP6V1A, ATP6V1B2, ATP6V1H, ATP8B4, ATR, ATRIP, ATRN, ATXN2, ATXN7, AUNIP, AUP1, AURKA, B2M, B3GALNT2, B3GNT7, B4GALT1, B4GALT5, BACH1, BAG1, BAG4, BAG5, BAG6, BANF1, BCAP29, BCAT1, BCL2, BCL2L10, BCL2L11, BEND6, BFSP1, BICD1, BIRC2, BIRC6, BKGD, BLOC1S6, BMP2K, BRAP, BRD2, BRD9, BRF2, BRIX1, BTAF1, BTBD7, BTF3, BTG1, BUB1, BUB3, BZW1, BZW2, C11orf58, C11orf71, C17orf67, C17orf75, C18orf21, C18orf32, C1orf162, C1orf50, C1orf53, C2CD5, C3orf38, C4orf46, C5orf22, C6orf120, C8orf44-SGK3, C9orf85, CAAP1, CAB39, CAD, CAGE1, CALM2, CAMK2D, CAMKMT, CAND1, CANX, CAP1, CAPN7, CARD6, CARD8, CARF, CARS2, CASP1, CASP3, CASP8, CASP8AP2, CASS4, CAT, CBFB, CBR3, CBX1, CBX3, CBX5, CCDC102B, CCDC122, CCDC170, CCDC18, CCDC25, CCDC47, CCDC88A, CCNA1, CCNA2, CCNE2, CCNI, CCNK, CCNL1, CCNL2, CCNT2, CCNYL1, CCP110, CCPG1, CCSAP, CCT8, CD302, CDAN1, CDC123, CDC42SE2, CDC50A, CDCA2, CDCA7, CDCA8, CDK19, CDK5RAP1, CDKN1B, CDKN2A, CDKN2AIP, CDKN2C, CDNF, CDPF1, CDS2, CEBPA, CEBPD, CEBPG, CEBPZ, CENPL, CENPO, CEP170, CEP19, CEP350, CEP43, CEP44, CEP76, CEP83, CEPT1, CERS2, CERT1, CFL2, CFLAR, CGAS, CGGBP1, CHAMP1, CHCHD1, CHD1L, CHD2, CHD9, CHERP, CHMP5, CHORDC1, CHRAC1, CHST11, CIAO2A, CIBAR1, CILK1, CIMAP1B, CIP2A, CIRSR, CISD2, CITED2, CKAP2, CKAP2L, CKLF, CKS2, CLASP1, CLASP2, CLK1, CLOCK, CMPK1, CNEP1R1, CNOT11, CNOT2, CNOT6L, CNOT9, COA1, COA5, COA8, COG8, COLGALT2, COMMD10, COPA, COPB1, COPB2, COPG1, COPS2, COPS4, COPS5, COQ10B, CORO1C, COX15, COX7B, CPD, CPLANE1, CPOX, CPQ, CPSF2, CPSF3, CPSF6, CPT1A, CRAMP1, CRB1, CREB1, CRKL, CRLF3, CRLS1, CRTAP, CRYBG3, CSAD, CSGALNACT2, CSKMT, CSNK1A1, CSPP1, CST3, CSTF1, CTCF, CTDSPL2, CTPS1, CTR9, CUL3, CUL4A, CYB5D2, CYRIB, CYTH3, DAP3, DARS1, DCAF10, DCAF13, DCAF16, DCAF17, DCAF6, DCAF7, DCDC1, DCLRE1B, DCP1A, DCPH1, DCUN1D5, DDHD2, DDX19A, DDX20, DDX24, DDX31, DDX42, DDX46, DDX50, DDX55, DDX6, DECR1, DEGS1, DENND4A, DENND4C, DEPDC1, DEPDC1B, DERL1, DGKA, DGKE, DGKZ, DHX29, DHX58, DIABLO, DIDO1, DIP2A, DIPK2A, DIS3, DIS3L, DIS3L2, DLST, DMTF1, DMXL1, DMXL2, DNAAF10, DNAAF2, DNAJA1, DNAJA2, DNAJB14, DNAJB9, DNAJC2, DNAJC24, DNAJC25, DNAJC27, DNAJC3, DNAJC7, DNAJC9, DOCK11, DONSON, DPH5, DPM1, DPY19L3, DPY19L4, DPYSL2, DR1, DRAM1, DRAM2, DRG1, DROSHA, DSCC1, DST, DTWD1, DTX3L, DTYMK, DUSP6, DUT, DYNLL1, DYNLT2, DYNLT2B, DYNLT5, DYRK1A, DZIP3, E2F3, E2F7, EAF2, ECHDC1, EDEM1, EEA1, EEF1A1, EEF1AKMT2, EFCAB5, EFCAB7, EFR3A, EID2B, EIF1AD, EIF3A, EIF3J, EIF4A2, EIF4ENIF1, EIF4G2, EIF5B, ELF2, ELMO1, ELMOD3, ELOC, ELP1, ELP2, ELP4, EMC7, EMILIN2, EP300, EPB41L3, EPC1, EPM2AIP1, ERAP1, ERBIN, ERC1, ERCC6L2, ERI2, ERLEC1, ERLIN1, ERMARD, ERMP1, ERP44, ESCO2, ESF1, ETF1, ETFDH, EVI2B, EXD2, EXO1, EXOC5, EXOC8, EXOSC3, EXOSC4, EXOSC8, EXTL2, EZH2, F3, FAF1, FAIM, FAM111A, FAM114A2, FAM120A, FAM120AOS, FAM133B, FAM151B, FAM161B, FAM162A, FAM217B, FAM227B, FAM47E, FAM91A1, FANCM, FBH1, FBXL17, FBXL20, FBXL3, FBXL5, FBXO22, FBXO34, FBXO36, FBXO43, FBXO45, FBXO9, FBXW2, FBXW4, FBXW7, FEM1B, FERRY3, FES, FGFR1OP2, FGL2, FILIP1L, FKBP3, FKBP5, FKBP7, FLI1, FLVCR1, FNBP1, FNBP4, FNDC3B, FNIP1, FNTA, FOSL2, FOXJ3, FOXM1, FOXN2, FOXN3, FOXP1, FOXP2, FSAF1, FTSJ3, FUBP1, FUT4, FZD3, G3BP1, G3BP2, G6PC3, GAB2, GABPA, GABPB1, GALC, GALK2, GALNT6, GALNT7, GANC, GATC, GCFC2, GCN1, GCNT1, GDAP2, GDE1, GEMIN5, GEN1, GFPT1, GGNBP2, GGPS1, GID8, GIN1, GIT2, GLMN, GLRX5, GLS, GLT8D1, GLUD1, GLYR1, GMCL1, GNA13, GNAI3, GNG5, GNL3, GNPAT, GOLGA4, GOLM2, GOLPH3, GPALPP1, GPAT4, GPATCH11, GPBP1, GPR180, GPR183, GPT2, GRPEL1, GSTCD, GSTO2, GTF2H5, GTF2I, GTF3C4, GTF3C6, GTPBP1, GXYLT1, H2AJ, H2BC12, H3-3A, H3C4, HAAO, HADH, HADHA, HADHB, HARBI1, HARS2, HAUS1, HCFC2, HDGF, HDLBP, HEATR5B, HEBP2, HECTD1, HECTD4, HELB, HELQ, HENMT1, HERC1, HEXA, HEXIM2, HHEX, HIF1A, HIGD1A, HILPDA, HINT1, HIPK3, HIRA, HLX, HMBOX1, HMCES, HMGB2, HMGN1, HMGXB4, HMMR, HMX2, HMX3, HNRNPA1, HNRNPA2B1, HNRNPA3, HNRNPD, HNRNPF, HNRNPH3, HNRNPK, HNRNPR, HNRNPU, HNRNPUL2, HOOK3, HOXA9, HP1BP3, HPS4, HRH2, HS2ST1, HSD17B11, HSDL2, HSPA14, HSPA1B, HSPA5, HSPA8, HSPBAP1, HSPD1, HSPE1-MOB4, HTR2B, HTR7, HTRA2, HYLS1, IARS1, ID2, IFI27L1, IFNAR1, IFT122, IFT56, IFT74, IFT80, IGHMBP2, IK, IKBIP, IKZF5, IL10RA, IL17RA, IL6ST, IMMP1L, IMPA2, ING1, INKA2, INO80D, INTS10, INTS12, INTS13, INTS14, INTS6, INVS, IPPK, IQCB1, IRAK1BP1, IRAK3, IRF2, IRF2BP2, IRX3, IRX5, ISL2, ITFG1, ITGB1, ITGB1BP1, ITGB3BP, ITPR1, ITPRID2, ITSN2, JAK2, JARID2, JKAMP, JTB, KANSL1, KARS1, KATNAL1, KBTBD2, KBTBD3, KCMF1, KCNE5, KCNK10, KCNN2, KCTD20, KCTD3, KCTD9, KDM5B, KDM6A, KEAP1, KIAA0825, KIAA1328, KIAA1958, KIF11, KIF18A, KIF20B, KIF22, KLF10, KLHDC1, KLHDC2, KLHL20, KLHL21, KLHL28, KLHL7, KLLN, KMT2C, KMT2E, KNTC1, KPNA4, KPNA5, KRIT1, KTI12, L3HYPDH, LACC1, LAIR1, LARP4, LARS1, LATS1, LDHA, LEKR1, LEMD3, LEO1, LEPROTL1, LETM2, LETMD1, LIG4, LIMD2, LIN54, LIN9, LMBRD2, LMO2, LNP1, LNPEP, LNX2, LOC728743, LPXN, LRCH1, LRCH3, LRP12, LRR1, LRRC27, LRRC28, LRRC41, LRRC8B, LRRFIP2, LRRK1, LSM12, LSM14A, LSM5, LTC4S, LYAR, MAD2L1, MAD2L1BP, MAGOHB, MAGT1, MAML1, MAML3, MAN1A2, MANBA, MAP1LC3B2, MAP2K5, MAP3K20, MAP3K4, MAP3K5, MAP4K3, MAPK1, MAPRE2, MASTL, MAT2A, MAT2B, MBD4, MBLAC2, MBP, MBTD1, MCEE, MCFD2, MCM4, MCM6, MCM8, MCMBP, MCPH1, MCU, MDH1, MDN1, MED13, MED13L, MED17, METAP1D, METTL15, METTL21A, METTL5, MFAP1, MFAP3, MFSD1, MFSD11, MGAT2, MGLL, MGME1, MGST1, MGST2, MIA2, MIDEAS, MIER1, MIF4GD, MIMS1, MINDY2, MIS18BP1, MKI67, MKLN1, MLC1, MLH1, MLLT10, MMP14, MNAT1, MOB1A, MOB1B, MOB4, MOCS3, MOGS, MON2, MORC3, MPC1, MPC2, MPHOSPH10, MPHOSPH8, MPHOSPH9, MPPE1, MPZL1, MRC2, MRE11, MRNIP, MROH8, MRPL13, MRPL18, MRPL21, MRPL22, MRPL32, MRPL35, MRPL39, MRPL40, MRPL44, MRPL48, MRPL57, MRPL9, MRPS16, MRPS18C, MRPS23, MRPS27, MRPS31, MSL2, MSRA, MTBP, MTDH, MTERF3, MTERF4, MTG1, MTG2, MTHFD1, MTIF2, MTMR6, MTNAP1, MTO1, MTOR, MTREX, MTRFR, MTRR, MXI1, MYBL1, MYC, MYCBP2, MYD88, MYL12A, MYL12B, MYNN, N4BP2, NAA15, NAA20, NAA50, NAP1L1, NAPEPLD, NAXD, NBPF1, NCALD, NCAPG, NCBP1, NCBP2, NCBP2AS2, NCK1, NCOA2, NCOR1, NCSTN, NDE1, NDFIP1, NDFIP2, NDRG1, NDUFA2, NDUFAF1, NDUFAF5, NDUFAF6, NDUFAF7, NDUFB1, NDUFB9, NDUFS1, NEK9, NEMF, NEMP2, NFE2L2, NFKB1, NFKBIZ, NFS1, NFYA, NGLY1, NIN, NIP7, NIPBL, NIPSNAP3A, NIPSNAP3B, NKIRAS2, NKTR, NME1, NME1-NME2, NMRK1, NNT, NOA1, NOD1, NOL7, NOP2, NOTCH2, NPAT, NR3C1, NRF1, NRIP1, NRROS, NSA2, NSD3, NSL1, NUAK1, NUCB2, NUCLEOLIN, NUDCD2, NUDT15, NUDT16, NUDT19, NUDT21, NUDT4, NUDT4B, NUDT6, NUDT9, NUFIP1, NUFIP2, NUP160, NUP43, NUP50, NUP88, NVL, NXPE3, OARD1, OAZ1, OCIAD1, ODR4, OGFOD1, OIP5, ORC3, ORC4, ORC6, ORMDL1, OSBPL8, OSGIN2, OSR2, OSTF1, OTUD4, OTULIN, OXR1, P2RY2, P3H1, P4HB, PAAF1, PACC1, PAFAH1B1, PAG1, PAICS, PAIP1, PALM2AKAP2, PANK1, PAPOLA, PARG, PARK7, PARP10, PARP14, PARP9, PARPBP, PAXBP1, PAXIP1, PBK, PBLD, PBRM1, PCCA, PCGF6, PCID2, PCLAF, PCMT1, PCMTD1, PCNA, PCNX4, PCYT1A, PDCD10, PDCD11, PDE12, PDE3B, PDE4DIP, PDF, PDGFC, PDHX, PDK1, PDP1, PDS5A, PDSS2, PDZD8, PEBP1, PEX13, PEX2, PEX3, PEX6, PGAM5, PGBD4, PGGT1B, PGM2, PHC2, PHF10, PHF19, PHF21A, PHIP, PHKB, PHLDA1, PHTF1, PHTF2, PHYH, PIBF1, PIERCE2, PIGB, PIGK, PIGL, PIGN, PIGP, PIGX, PIK3CG, PIKFYVE, PITHD1, PITPNC1, PITX1, PKD2L2, PKIB, PKN2, PLAC8, PLAU, PLEC, PLEKHA2, PLEKHA3, PLEKHG3, PLEKHJ1, PLK4, PLPBP, PLPP5, PLXNC1, PLXND1, PM20D2, PMAIP1, PMS1, PNO1, PNRC1, POFUT3, POLE2, POLG2, POLH, POLK, POLQ, POLR1D, POLR2B, POLR2K, POLR3C, POLR3D, POLR3G, POLR3K, POM121C, POMK, POMP, POP1, POU2F1, PPAT, PPHLN1, PPID, PPIH, PPIP5K2, PPM1D, PPM1L, PPP1CB, PPP1R12A, PPP1R27, PPP1R3D, PPP1R9B, PPP2CA, PPP2R2A, PPP2R3C, PPP2R5A, PPP2R5E, PPP3CA, PPP3CC, PPP3R1, PPP4R1, PPP4R3A, PRDM1, PRDM2, PREPL, PREX1, PRIMPOL, PRKAG2, PRKAR2A, PRKDC, PRMT7, PROCA1, PRORP, PRP4K, PRPF39, PRPF40A, PRR11, PRRG4, PSMA2, PSMA6, PSMA7, PSMB1, PSMB9, PSMC2, PSMC5, PSMD14, PSMD5, PSME3IP1, PSME4, PSMG1, PSMG2, PSTPIP2, PTBP2, PTBP3, PTCD2, PTDSS1, PTGER2, PTGER4, PTGFRN, PTGR3, PTMA, PTPDC1, PTPN12, PTPN22, PTPN6, PTPN9, PTRHD1, PUM1, PURA, PUS10, PXK, PXT1, PYGL, QKI, QNG1, QRSL1, RAB10, RAB11FIP2, RAB20, RAB27B, RAB30, RAB31, RAB33B, RAB34, RAB5IF, RAB6A, RAD1, RAD17, RAD23B, RAD50, RAD51, RAD51AP1, RAD9B, RANBP9, RAP1B, RAP1GDS1, RARS2, RASA1, RASSF1, RASSF3, RB1, RB1CC1, RBBP4, RBBP5, RBKS, RBM12B, RBM15, RBM15B, RBM25, RBM26, RBM27, RBM33, RBM34, RBM43, RBM7, RC3H2, RCBTB2, RCSD1, REL, RELCH, RERE, RESF1, RETREG3, RETSAT, REV3L, RFC4, RFX3, RFX7, RFX8, RGL1, RHNO1, RICTOR, RIDA, RIF1, RIGI, RIMOC1, RIOK1, RIPK2, RMDN2, RMI1, RMND1, RMND5A, RNF103-CHMP3, RNF111, RNF115, RNF125, RNF138, RNF139, RNF144B, RNF145, RNF19A, RNF19B, RNF34, RNF38, RNF4, RNGTT, RNMT, RNPS1, RO60, ROCK1, ROMO1, ROPN1L, RPA1, RPAIN, RPAP2, RPL10A, RPL15, RPL23A, RPL30, RPL36AL, RPL37, RPLP1, RPN2, RPRD1A, RPRD1B, RPRD2, RPS13, RPS20, RPS25, RPS6KB1, RRM2B, RSBN1L, RSF1, RSL1D1, RSL24D1, RSPRY1, RSRC1, RSRC2, RTN4IP1, RUBCN, RUFY3, RUNX3, RWDD1, RWDD2B, RWDD4, RYBP, SAFB2, SAMD13, SAR1B, SASH1, SATB2, SAV1, SC5D, SCAF11, SCAF4, SCAMP1, SCARB2, SCCPDH, SCMH1, SCO1, SCRN3, SDC2, SDCBP, SDCCAG8, SDF2, SEC11A, SEC22C, SEC23A, SEC24A, SEC24B, SEC31A, SEH1L, SELENOI, SELENOT, SENP5, SEPSECS, SERAC1, SERBP1, SERINC2, SERPINB6, SERPINI1, SERTAD2, SESN1, SETD1B, SETD3, SETD5, SF3A2, SF3B1, SFI1, SFMBT1, SFMBT2, SGK3, SGTA, SHLD2, SIAH2, SIRPA, SIRT1, SKA2, SKA3, SKIC3, SKIDA1, SKP2, SLAIN2, SLBP, SLC10A7, SLC11A2, SLC12A2, SLC16A1, SLC19A2, SLC20A1, SLC20A2, SLC22A15, SLC25A32, SLC2A13, SLC30A6, SLC30A7, SLC30A9, SLC35A3, SLC35E3, SLC35F5, SLC38A1, SLC39A6, SLC3A2, SLC43A1, SLC49A4, SLC71A1, SLC7A6, SLC7A6OS, SLF1, SLF2, SLIRP, SLTM, SMAD3, SMAD4, SMAD5, SMAD6, SMAD7, SMARCC1, SMARCE1, SMC6, SMCHD1, SMIM13, SMIM14, SMIM15, SMIM19, SMIM26, SMYD4, SNRNP25, SNRNP40, SNRPA, SNRPA1, SNTB1, SNURF, SNX1, SNX13, SNX4, SOCS4, SOD2, SOS1, SOS2, SOX4, SP3, SPATS1, SPCS1, SPOPL, SPRTN, SQLE, SRD5A3, SREBF2, SREK1IP1, SRGN, SRP54, SRP72, SRRD, SRRM1, SRSF1, SRSF3, SRSF4, SRSF7, SRSF9, SS18L1, SSH2, ST13, ST3GAL1, ST8SIA4, ST8SIA6, STAG1, STAM, STARD4, STAU2, STIM2, STN1, STOM, STRAP, STRN3, STT3A, STT3B, STXBP3, SUCO, SUGT1, SUMO1, SUPT20H, SUPT3H, SUPT6H, SUV39H2, SYK, SYNCRIP, TAB2, TACO1, TADA2A, TAF12, TAF13, TAF1D, TAF2, TAF4, TAF9, TAMM41, TAOK1, TAP1, TAP2, TARP, TATDN3, TAX1BP1, TBC1D5, TBCC, TBCCD1, TBCK, TBK1, TBP, TBX20, TCF12, TCF4, TCHP, TCP1, TCTN1, TDG, TDP2, TEFM, TERF2IP, TEX10, TFB2M, TFRC, TGDS, TGIF1, TGOLN2, TGS1, THAP11, THAP12, THAP2, THAP4, THAP5, THAP9, THOC7, THOP1, TICRR, TIFA, TIGD1, TIGD4, TIMMDC1, TIPARP, TK2, TLK1, TLR2, TM9SF3, TMCO1, TMED2, TMED5, TMEM117, TMEM165, TMEM170B, TMEM230, TMEM233, TMEM248, TMEM41B, TMEM50A, TMEM50B, TMEM60, TMEM68, TMEM70, TMEM97, TMPO, TMX3, TNFRSF10A, TNFRSF10D, TNIP1, TNKS, TNPO1, TOGARAM1, TOMM20, TOMM70, TOP2B, TOPORS, TOR1AIP1, TP53BP2, TP53I13, TP53INP1, TPD52, TPGS2, TPP2, TPR, TRAPPC11, TRAPPC12, TRAPPC13, TRAPPC4, TRAPPC6B, TRAPPC8, TRAPPC9, TRIAP1, TRIM14, TRIM23, TRIM24, TRIM25, TRIM37, TRIM56, TRIM8, TRIM9, TRIP11, TRIP12, TRIP13, TRMT11, TRMT6, TRNT1, TRPM7, TSC22D2, TSHZ1, TSLIG1, TSTD2, TTC23, TTC3, TTC32, TTC7A, TTC9C, TTI1, TTK, TUBA1C, TUBD1, TUBG1, TUBGCP3, TXNDC9, TXNL4A, TXNRD1, TYMS, TYW1B, TYW5, TZMP1, U2AF1, UBA2, UBA3, UBA5, UBA7, UBC, UBE2D3, UBE2J1, UBE2K, UBE2N, UBE2Q2, UBE2W, UBN1, UBN2, UBR3, UBR4, UBR5, UBTF, UBXN2A, UCHL5, UEVLD, UGDH, UIMC1, UNC50, UNC5C, UNC79, UNK, UQCC3, UQCRH, USP15, USP18, USP24, USP34, USP37, USP38, USPL1, UTP15, UTP18, UTP23, UTP3, UVRAG, UVSSA, VAV3, VCF1, VCPIP1, VDAC1, VDAC3, VGLL4, VIRMA, VPS13B, VPS26A, VPS29, VPS35, VPS36, VPS4B, VPS54, VRK2, VRK3, VWA8, WAC, WAPL, WASL, WBP4, WDFY1, WDHD1, WDPCP, WDR12, WDR26, WDR27, WDR3, WDR33, WDR53, WDR55, WDR5B, WDR7, WDR74, WDR76, WDSUB1, WEE1, WIPF1, WNK1, WRAP53, WTAP, XBP1, XPNPEP3, XPO1, XPO5, XPO7, YAE1, YAF2, YBEY, YBX1, YME1L1, YTHDC2, YTHDF3, YWHAE, YWHAZ, YY1, YY1AP1, ZBED11, ZBED4, ZBED5, ZBTB1, ZBTB18, ZBTB2, ZBTB25, ZBTB33, ZBTB37, ZBTB4, ZC3H13, ZC3H14, ZC3H15, ZC3H7B, ZCCHC17, ZCCHC2, ZCCHC3, ZCCHC9, ZCRB1, ZEB2, ZFC3H1, ZFP36, ZFP36L2, ZFP91, ZFY, ZHX1, ZHX2, ZKSCAN8, ZMPSTE24, ZNF143, ZNF174, ZNF217, ZNF286A, ZNF292, ZNF34, ZNF346, ZNF367, ZNF398, ZNF410, ZNF438, ZNF473, ZNF518A, ZNF564, ZNF569, ZNF570, ZNF592, ZNF639, ZNF644, ZNF655, ZNF692, ZNF696, ZNF707, ZNF740, ZNF778, ZNF800, ZSCAN2, ZSCAN26, ZSCAN32, ZSCAN9, ZZEF1, ZZZ3
Column: mmc2.xls-MV4_11_-_MLL-AF4-Non-spreading_targets_gene_names_1985_unique
Caption: (Figure 1C), we identified 4,427 peaks and a gene set of 2,597 unique genes (**Table S1**)  Table S1. MLL-FP Gene Target Lists, Related to Figures 1 and 4

Genes (9): ARID2, CPEB2, JMJD1C, MBNL1, MEF2C, REEP3, RUNX2, SENP6, ZEB2
Column: mmc2.xls-Overlaps-Genes_common_to_spreading_MLL-FP_in_cell_lines_SEM_MV4_11_ML-2_KOPN-8_THP-1_9
Caption: (Figure 1C), we identified 4,427 peaks and a gene set of 2,597 unique genes (**Table S1**)  Table S1. MLL-FP Gene Target Lists, Related to Figures 1 and 4

Genes (39): AFF1, APOLD1, ARID1B, ARPP21, BCL11A, CDK6, CELF2, CHD2, DGKD, ERG, EVI2B, FLT3, GNAQ, IKZF1, IRAG2, JMJD1C, KLRC4-KLRK1, KLRK1, LEF1, MBNL1, MEF2C, MEIS1, NR3C1, PAN3, PAX5, PROM1, REEP3, RHOH, RNF220, RUNX1, RUNX2, STK17B, SYK, TAPT1, TGFBR2, UBASH3B, ZC3H12C, ZCCHC7, ZEB2
Column: mmc2.xls-Overlaps-Genes_common_to_spreading_MLL-AF4_in_SEM_and_patient_cells_43
Caption: (Figure 1C), we identified 4,427 peaks and a gene set of 2,597 unique genes (**Table S1**)  Table S1. MLL-FP Gene Target Lists, Related to Figures 1 and 4

Genes (52): ADAM10, ARID1B, ATP8B4, BCL2, CACNB4, CAMK2D, CDK6, CHD2, CPEB2, CTBP2, DGKD, EBF1, ELOVL6, ERG, FLT3, FUT4, GNAQ, HIPK3, HIVEP2, HMGA2, HNRNPF, IGF1R, JMJD1C, KLRK1, MEF2C, MEIS1, PAN3, PDE4DIP, PPP2R5C, PROM1, PTPRR, REEP3, RHOH, RUNX2, SENP6, SPEN, SPN, SUPT3H, SYK, TAPT1, TASL, TBC1D14, TGFBR2, TNRC18, TPD52, TRHDE, TSC22D2, UBASH3B, ZC3H12C, ZCCHC7, ZEB2, ZMYND8
Column: mmc2.xls-Overlaps-Gene_common_to_spreading_MLL-AF4_in_SEM_and_Guenther_et_al_MLL-AF4_in_SEM_53
Caption: (Figure 1C), we identified 4,427 peaks and a gene set of 2,597 unique genes (**Table S1**)  Table S1. MLL-FP Gene Target Lists, Related to Figures 1 and 4

Genes (30): ABHD15, BAHCC1, BAZ2B, BCL11A, CPEB2, CSMD3, EMB, FGL2, FOXP1, GFI1, GNAQ, HNRNPU, IGF2BP2, MBNL1, MEF2C, MEIS1, MYB, PARP8, PHF10, PHLPP1, PTEN, RREB1, RUNX1, SATB1, SFMBT2, UGCG, ZC3HAV1, ZEB2, ZMYND11, ZNF516
Column: mmc2.xls-Zhu_2016_-_MLL-AF4-Spreading_targets_gene_names_33_unique
Caption: (Figure 1C), we identified 4,427 peaks and a gene set of 2,597 unique genes (**Table S1**)  Table S1. MLL-FP Gene Target Lists, Related to Figures 1 and 4

Genes (211): ABCB10, AFF1, AMD1, ANKRD18B, ANO6, ANP32E, APOLD1, ARHGAP11A, ARHGAP11B, ARHGEF6, ARID1A, ARID1B, ARID2, ATP10A, ATRN, BAZ2B, BCL2, C6orf120, CBFB, CCNJ, CD302, CDC42EP3, CDK13, CDK6, CDKN1B, CDKN2A, CDKN2AIP, CDKN2C, CDPF1, CEBPD, CEP76, CGAS, CHERP, CHSY1, CIBAR1, CTBP2, DCAF10, DCAF16, DCAF6, DENND1B, DMXL2, DNAAF2, DOCK8, DR1, DRC8, DYRK1A, EIF3A, EP300, EZH2, FAM120A, FAM120AOS, FAM78A, FAM91A1, FBXO11, FCHSD2, FLT3, FNDC3B, FOSL2, FOXP2, FRY, FUT4, GDI2, GFI1, GLMN, GOLPH3, HECTD1, HENMT1, HINT1, HIPK3, HLX, HMX2, HMX3, HOXA9, HSDL2, HTR7, IKZF1, INO80D, IRAK3, IRF2BP2, JMJD1C, JUND, KAT6A, KCMF1, KCNN2, KCTD3, KLHDC2, KLLN, KMT2E, LAMP5, LARP1B, LEPROTL1, LIN54, LMO2, LRR1, LRRC37A3, LRRC8C, LRRC8D, LSM14A, MACROH2A1, MAN2A2, MAP3K1, MAP3K20, MBP, MCFD2, MED13L, MGAT2, MIDEAS, MPC2, MSL2, MXI1, MYC, N4BP2, NCAPG, NCOR1, NFE2L2, NIPBL, NR3C1, NRIP1, NRROS, NSMAF, P2RY2, PAG1, PAN3, PBX3, PCM1, PDE3B, PDE7A, PDS5A, PHIP, PITX1, PLAC8, PLAU, PM20D2, PPP1CB, PPP2R5A, PPP3CC, PPP3R1, PRDM2, PRR11, PSMA1, PSMG2, PTBP3, PTGER4, PTPN9, RAB27A, RANBP9, REEP3, REV3L, RNASEH2B, RNF103-CHMP3, RNF19A, RPAP2, RPL36AL, RUNX2, SASH1, SATB2, SCAF11, SDC2, SEC31A, SELENOT, SETD1B, SFMBT2, SGK3, SKA2, SLC44A1, SLTM, SMAD6, SMAD7, SMC4, SMCHD1, SMIM3, SOD2, SOS1, SPEN, ST8SIA6, STT3B, SYK, TAPT1, TBC1D5, TCF12, TGS1, THSD7A, TMEM170B, TMEM68, TMPO, TOP2B, TP53BP2, TRIM8, UBA2, UBE2J1, UBTF, UCK2, UHRF2, UNC5C, VRK2, WAC, WBP4, WDR27, WEE1, WNK1, WTAP, XBP1, YWHAZ, ZBTB10, ZBTB33, ZCCHC2, ZEB2, ZFP36, ZFP36L2, ZNF217, ZNF804A
Column: mmc2.xls-Zhu_2016_-_MLL-AF4-Non-spreading_targets_gene_names_262_unique
Caption: (Figure 1C), we identified 4,427 peaks and a gene set of 2,597 unique genes (**Table S1**)  Table S1. MLL-FP Gene Target Lists, Related to Figures 1 and 4

Paper: PMC5263239 (part 5 of 5)
